Paper: PMC12223234
Gene lists read by software from the paper's tables and supplementary files (Rummagene). Names were converted to human gene symbols, whatever the organism studied; row order is not kept.

Column: 41598_2025_Article_4469.nxml-Table_3-Function; 41598_2025_Article_4469.nxml-Table_5-Function; 41598_2025_Article_4469.nxml-Table_6-Function; 41598_2025_Article_4469.nxml-Table_8-Function; 41598_2025_4469_MOESM1_ESM.docx-1-Number
Genes (10): F7, ATP5PF, F10, F8, F9, F11, F5, F3, F12, F2

Column: 41598_2025_4469_MOESM1_ESM.docx-0-Number
Genes (11): F3, F10, F2, F12, ATP5PF, F7, F11, F5, MAMLD1, F9, F8
